Paper: PMC6797946
Source: Rummagene, which extracts columns of genes from supplementary tables. Genes are given as human symbols even where the study used another organism, and not in the table's order.

Column: mmr-20-05-4567.nxml--A_Genes_upregulated_in_patients_with_pre-eclampsia
Caption: were downregulated (Table I). Furthermore, the profiles of differentially expressed mRNAs are shown in **Table II**  Differential expression of mRNA in in the placental tissues of patients with pre-eclampsia compared with normal pregnancies using microarray analysisGene symbolTREML2ALAS2IFIT1BGTSF1KIAA1199LY6G6CSLC4A1GSTT1DERL3HOOK1B, Genes downregulated in patients with pre-eclampsiaCYTL1IL1RL1MRC1CD209VSIG4FKBP5CLEC4MDPYDCYBB
Genes (19): ALAS2, CD209, CEMIP, CLEC4M, CYBB, CYTL1, DERL3, DPYD, FKBP5, GSTT1, GTSF1, HOOK1, IFIT1B, IL33R, LY6G6C, MRC1, SLC4A1, TREML2, VSIG4
